Paper: PMC8791849
Source: Rummagene, which extracts columns of genes from supplementary tables. Genes are given as human symbols even where the study used another organism, and not in the table's order.

Column: fonc-11-759652.nxml--Gene
Caption: (EBER-ISH+ and HER2-). The outcomes of next-generation sequencing (NGS) verified fifteen gene mutations ( **Table 1**)  The fifteen gene mutations of the patientPIK3CAABL1ARID1BCASP8EPHA5FBXW7JAK2MLH3MYCLNF2PTPN11RAD21RICTORSOX9TET2
Genes (15): NF2 ARID1B MYCL CASP8 JAK2 ABL1 PIK3CA RICTOR FBXW7 EPHA5 RAD21 SOX9 TET2 PTPN11 MLH3
